Paper: PMC6528329
Gene lists read by software from the paper's tables and supplementary files (Rummagene). Names were converted to human gene symbols, whatever the organism studied; row order is not kept.

Column: 13000_2019_Article_827.nxml--Unnamed_0
Caption: Different SCLC cell lines (NCI-H69, NCI-H735, NCI-H**1**)  Expression of neuroendocrine markers in SCLC cell culturesNE scoreDLL3NOTCH3NOTCH1ASCL1POU2F3
Genes (5): POU2F3, DLL3, NOTCH3, ASCL1, NOTCH1
